Gene lists read by software from the paper's tables and supplementary files (Rummagene). Names were converted to human gene symbols, whatever the organism studied; row order is not kept.

Genes (364): YY1AP1 TLL2 SDHC CILK1 MKI67 APH1A CRLF2 EPHB1 H2AC16 RAD50 IKBKE HSP90AA1 H1-3 CBL PDK1 RELN SRC H1-4 LEF1 BLM RAD21 FANCC CHD2 SMAD4 MYO18A U2AF1 TENT5C H2AC6 NOTCH2 FH PRSS8 FANCA NT5C2 ETS1 CDH1 TGFBR2 RAD51 TUSC3 NPM1 SYNE1 FANCG TCF3 TRAF7 PIK3CB IL7R NOD1 SOCS1 IKZF2 PML ATR H2BC11 ELP2 SOCS2 SMARCA4 KDM2B BTG2 H2BC17 CKS1B ERBB3 BCL2 NCSTN FGF23 CD22 CTCF IKZF3 NF2 DICER1 TNFRSF11A MRE11 PTPRO SUZ12 BTLA IRF8 SMO MTOR MAGED1 MSH3 PIK3CG CHEK1 HDAC7 MUTYH APC WDR90 IRF1 GTSE1 BCOR FBXO11 CPS1 PIGA CXCR4 CCT6B AXIN1 SPOP FANCE NFE2L2 NUP93 PRKAR1A FLCN RECQL4 MAFB FANCL PCLO RARA ARID1A GID4 TRAF2 TNFRSF14 ECT2L KMT2B KDM4C MDM4 CDKN2C EPHA7 SRSF2 EZH2 STAT5A DDR2 TYK2 SDHB RUNX1 NSD1 FUBP1 FGF14 B2M PBRM1 CSF3R TRAF5 DEK RASGEF1A RHOA ERBB4 S1PR2 PRKDC XPO1 IGF1R ERG TCL1A EED CAD SMARCB1 ABL1 TET2 XBP1 NFKBIA CTNNB1 SETD2 RUNX1T1 FGFR4 STAT6 ARAF CD79A CDK8 SDHA FAF1 KDM6A SF3B1 MAP2K2 RPTOR MALT1 CALR CBLB PIK3R2 FHIT DDX3X CIITA CYLD DUSP2 KLF4 ARFRP1 H3-3A BRD4 EML4 SMAD2 STAT3 P2RY8 MED12 IRF4 LRP1B FGF4 MEF2C CD70 ASXL1 ARHGAP26 FANCD2 MAP3K14 IDH2 HDAC4 BCL6 H2BC12 BRIP1 ID3 RHOH ZNF24 GADD45B CD79B INPP5D PLCG2 INHBA ARID1B CDC73 LMO1 JAK1 SGK1 BCORL1 CTNNA1 GNAQ ACVR1B PDCD11 ACTB PCBP1 STAT4 ZRSR2 GATA3 FLYWCH1 NUP98 LRRK2 ALK DAXX BCR PHF6 CUX1 HDAC1 FOXO3 JAK3 MEN1 MCL1 FBXO31 CBFB ETV6 SPEN TNFAIP3 MYD88 ASMTL BTK EPHA5 NLRP1 H2AC11 CCN6 FGF6 MAP2K1 HNF1A FOXP1 GNA13 FOXO1 SMC3 WT1 DOT1L SMC1A AXL TRAF3 CREBBP SOX2 SMARCA1 FGF10 NCOR2 SERP2 SOX10 CD58 FBXW7 CDC50A JAK2 PTPN2 KMT2A STAG2 BCL7A KDM5A GNA12 BCL2L1 JUN H1-2 MAP3K1 ZNF703 PC DTX1 KEAP1 CRKL PIK3C2B BCL2L2 SOX9 BCL10 GNAS PTPN6 RNF43 PAX5 EPHA3 STK11 MAF MAP3K6 JARID2 ARID2 DUSP9 PASK MEF2B SYK PTPN11 HGF CHEK2 IKZF1 SDHD SOCS3 PAG1 FAS TSHR MPL TBL1XR1 H2AC17 MITF KDM5C IDH1 DNM2 INPP4B H3C2 CDKN1B MAP2K4 BCL11B STAT5B IRS2 FGF3 KLHL6 GATA1 ROS1 CD36 MIB1 KMT2D GRIN2A FOXL2 GSK3B CEBPA FGF19 GATA2 PPP2R1A BIRC3 FANCF CIC POT1 AURKB MAP3K7 PAK3 DNMT3A ABL2 TP63 GNA11 TAF1 FRS2 TNFRSF17 PIK3R1 NOTCH1 EBF1 IGF2 EP300 CARD11 SUFU KAT6A ZMYM3 SETBP1 MAPK1 PIM1 ZNF217 ATRX EXOSC6 U2AF2 TOP1 BRSK1 PRDM1
Column: jci-133-162054-s033.xlsx-Sheet1-Gene_name
Caption: Supplemental table 2

Paper: PMC10104894
